Paper: PMC6901447
Gene lists read by software from the paper's tables and supplementary files (Rummagene). Names were converted to human gene symbols, whatever the organism studied; row order is not kept.

Column: 41598_2019_55057_MOESM1_ESM.xlsx-Fig_6_exp_averages-Unnamed_1
Caption: cells transfected to express AR only versus AR and constitutively active Ack1 (Supplementary Fig. **S1**)  Supplementary Table
Genes (172): AADAT, ABCC4, ABHD2, ACLY, ACSM3, ACTB, ACTR3, ACY1, AK2, ANKH, ARG2, ARHGEF26, ATAD2, ATP11B, AUNIP, BRCA1, BRCA2, CAPNS1, CCNE2, CDC6, CENPK, CENPN, CENPU, CEP55, CEP85, CHEK1, CLGN, CNGB3, CS, CSE1L, DEK, DHCR24, DHCR7, DHFR, DNASE2B, DSEL, DSG2, DTL, E2F1, E2F7, EDA, EIF5AL1, ELOVL5, ELOVL7, ELP2, EMP2, ESCO2, F5, FADS1, FAM111B, FAM174B, FANCM, FARSA, FARSB, FDFT1, FDPS, FEN1, FKBP1A, FKBP5, GMPS, GPR158, GRIN3A, GRINA, H1-4, H1-5, H2AC11, H2AC14, H2BC17, H2BC18, H3C11, H3C14, H3C2, H4C11, H4C14, H4C3, HILPDA, HMGA1, HOMER2, HSF1, HSPA8, IPO7, ISG20L2, KCNMA1, KCNN2, KIAA0930, KIF23, KLK2, KLK3, KLK4, KNSTRN, KNTC1, KPNB1, LDHA, LSS, LYAR, MCCC2, MCM2, MCM3, MCM4, MCM6, MCM7, METTL3, MGST1, MKI67, MMS22L, MPC2, MRPL32, MXD3, MYBL2, MYCBP2, MYO19, NCAPH, NKX3-1, NME1, NOLC1, NUCLEOLIN, NUP155, NUP50, NUP62, PGAM1, PGAM5, PIGH, PKMYT1, PLPP1, PLPP5, POLE3, POLR2G, PPIF, PRIM2, PSME3, PTGES3, RAD54L, RFX6, RPA2, RPS6KA3, RRM2, S100A11, SELENOT, SERBP1, SETD6, SIGMAR1, SLC39A10, SLC45A3, SLC4A4, SLC9A2, SMPD4, SMPDL3A, SORD, SREBF2, SRM, ST6GALNAC1, STIL, SYNCRIP, TAOK3, TCF19, TCTN3, TICRR, TMEM97, TMPRSS2, TMTC2, TPD52, TRPM8, TUBA1C, TUBA3D, TUBB, TUBG1, UAP1, UCHL5, UNG, WSB2, ZNF367, ZWILCH
